Paper: PMC11648667
Gene lists read by software from the paper's tables and supplementary files (Rummagene). Names were converted to human gene symbols, whatever the organism studied; row order is not kept.

Column: pnas.2409447121.sd03.xlsx-Sheet1-CHI1-array
Genes (332): GRIA3, SOX5, PAX7, SPARCL1, ASB8, SCUBE1, ISCA1, CCL17, ZDHHC8, MRGPRE, CCNB2, NAB1, GTF3C5, PTPN5, PARPBP, USP17L7, PRG4, PRKACA, GJC1, SPINK7, CD84, PER2, GABRP, PTPN2, QPRT, HSD17B14, DGKH, INCA1, TEX101, ALS2, SELL, GPC6, ADIRF, OR1L6, GTF2IRD2B, ATOH8, RETNLB, PDE8B, CFAP61, ZNF81, CCDC149, OR8U1, DPP6, OR8B8, MSN, CACNG4, CACNG3, PLA2G4C, NOX1, H2AJ, HSD17B7, OOSP1, NPW, SIGLEC9, ARSF, CELA3A, LPAR6, SULT6B1, ZFP3, ARHGAP17, LONRF1, RPL32, LYNX1, NUGGC, SCARA5, COQ7, PEG3, SLITRK5, COL9A1, PDE11A, NXPH3, TRIM48, MRGPRF, CD109, SFRP1, DIS3, TTLL7, EGR2, MAPK6, OR1S1, TPD52, COL4A4, CHGB, CYP3A7, SHOC1, FIGN, KRT15, ABLIM2, TULP1, NVL, FAM156A, HMBOX1, CD48, RASL10B, CACNA1S, GPR142, FGF8, CFAP74, RSPH14, ZSCAN1, STOX2, PDE1B, NACAD, UBE3A, ATXN1L, SYCP2, LRRTM4, NPHS2, SIM2, FCN1, ZNF285, SYCP2L, TAS2R46, OR10P1, POU3F4, KIF4A, UTS2, BMP6, ACSM6, ERCC5, KCNQ2, MMP23B, TMEM231, FN3K, TRAPPC6B, MEAF6, C1QL4, C19orf84, ATOSA, WHR1, SPON2, HMGCLL1, WLS, ABCA4, VAX1, ELN, PCDH15, SIRPB2, SLC52A1, TULP2, CD52, CDADC1, TRIM67, ABCD4, ARAP2, COL20A1, OSBPL6, MFAP3L, HMCN1, EIF4E1B, PDE4DIP, ACKR5, GDF7, KIRREL2, SNX29, APOC4, KRTAP5-7, WDR25, USP49, TMX1, NKAIN4, LRCOL1, RASGRP3, TG, ZFC3H1, KLK2, SCAMP1, SREBF2, ZNF160, PRDM16, GRIP2, SPINK5, SPTLC2, MYH7, SLC24A1, TMEM26, LTK, HP, PSMB11, CFAP46, DCST2, TRIM58, NFATC4, EML2, ADD2, DPYS, SHANK1, OR4A15, CCSER1, LIPN, VAMP1, DOK5, DCX, WDR90, PEX2, CCDC17, CCDC8, PLIN4, MATN1, PIK3R1, OBSCN, THPO, ANXA13, ZMAT4, TMEM67, MRPL19, CEP290, SLC26A11, HIVEP3, NR1H4, CD80, FMO1, ARHGEF10, ABCC2, MAP3K3, RIMBP2, NKX2-8, ITGA9, SCN4B, ZNF419, FAM3D, KRTAP4-8, CYP3A4, DNAJB5, MRGPRX4, TP53INP1, SLC6A9, ATP2A1, ARHGEF25, GPR179, TSLIG1, TAAR8, SSNA1, MAGEC1, PITX2, MPL, EFCAB10, KRT74, AGO4, ASPSCR1, LOXL3, C1orf167, ATP2C1, PARP6, FCER1G, BTN1A1, CLDN16, RHOU, NRG2, SPDYE1, SLC35A1, DNAJC24, IGFBP1, ZFP92, ECE1, LRRC69, RFX3, PHF10, COPA, BLVRA, KSR2, KRTAP13-4, LMOD1, GPM6B, PDGFD, TIGD3, UTP15, ADCYAP1R1, MFAP3, LRRC3, LPO, RAG2, PHLDA1, GREP1, CYB5B, CCDC141, RETN, KRTAP5-6, ZNF74, MOV10, CD3E, ZFYVE28, FOLR2, RPS6KL1, RALGPS1, PAPPA2, ECHDC3, OR56A5, TFF3, IL17A, NKX6-2, PIGC, EXO5, GNG8, PHYKPL, CTH, ZNF142, CA5A, LRRC2, THBS4, WSCD2, CDC42, HBB, MAS1L, NCR1, SERHL2, MAP7D2, NOG, MOBP, ZNF888, ITFG1, DIP2C, PRR18, RUNX2, COL26A1, SOX3, CCL25, RRP12, IAPP, BMP8B, ERP29, AIRE, STARD9, KRTAP10-10, ABCC8, SUPT7L, PDE10A, NAAA, CLEC12B, EML5, LLGL2, KRTAP4-2

Column: pnas.2409447121.sd03.xlsx-Sheet1-CHI2-array
Genes (706): SP140, PERM1, OR52N5, IQSEC3, OR1D2, TMEM247, GCNT2, INO80D, GPA33, FAT4, FCRL2, LIPN, BMP3, NCMAP, CCDC144A, CTRC, HPD, NKX3-1, NALCN, OR1A2, EGR2, RTP4, KRT71, MEP1A, KRTAP6-2, DGKB, AMT, SCUBE1, NFATC4, VWA5B2, OR4C15, DRGX, ALOX5, KRT77, SLC25A41, ZNF81, PALM3, RAX, PACRG, SAA2, DRC1, RPP30, ZNRF2, UPK2, CSF3, UMODL1, TPO, PRR20B, HMGCLL1, ASGR2, NFE2, ANKDD1B, SLC35E3, GRXCR2, CYP11A1, DKK4, SCN3A, UNC5CL, APOBEC1, DPP6, CYP3A5, ACSM4, HOGA1, TRIL, ARX, FGA, HSD17B14, DDX60, ASGR1, ITGAD, MMP13, PRR29, LASP1NB, SLC10A7, NIPAL2, COL8A2, RSAD2, GSG1, BMAL1, KCNK3, ATP10B, DERL3, OXER1, SLC17A4, GJB1, H1-1, NUGGC, SERPINA10, SCN4B, DNAJB13, CYS1, OLFM1, ZNF233, PPP1R14D, RDH12, ADAM30, RUNX1T1, CNTNAP5, DCTN5, SPATA31E1, ZNRF4, HLA-DMA, RNF144B, CYP3A7, ADAMTS4, RNF216, IFIT3, TMTC1, PANX3, DNMT3B, LRRC31, TRIM22, PRB1, BCL6, PCLO, OR2A12, TNNT2, CACNG8, KRTAP5-1, SELP, LGSN, SAMD13, FCHSD1, OR1S1, TREM1, KRTAP21-2, EPO, ABCG5, IL22RA2, OTOP1, IL17C, KRT83, FBXO43, FRY, SLC39A5, F11, ISM2, DIO2, SH2D4B, CASP10, CDC42, PRR18, SYNE1, GPR155, ALDH3B2, MMRN2, FGG, USP51, SRMS, TNFRSF8, LMF1, TSSK4, PARP6, MAST4, TRAT1, EFNA1, CYP27B1, MICU1, AK9, OR5C1, PDCD1LG2, NATD1, CAMK2D, TAL1, CRABP1, USHBP1, RUFY2, HBEGF, BTN1A1, CALCR, PROB1, DMGDH, PRM1, KCNJ15, VSNL1, RGS6, BEND2, IDO1, ESPN, VSIG8, TRPV4, KLF13, TIFA, OSBPL6, GPR20, MYL4, CCL14, SLC1A4, WNT2B, CD8A, CES1, TG, PLA1A, LRRC63, FAM227B, EFHD1, GPR179, SGCD, EDNRA, OR5F1, KCNG1, CEACAM4, LTB, C4BPA, FSCN3, PPM1B, HLA-DQB1, CD2, DBX1, GDNF, KLK3, AQP8, KLK13, MUCL1, GSDMC, HGD, OR9Q1, C16orf78, SUPT20HL1, CDK5RAP3, ITIH2, HAO1, TMEM229B, TMEM71, COL9A2, TCN1, C1QTNF9B, KIR3DL3, CFAP57, TDRD10, PRDM13, OR4F21, LY6G5C, ZNF385C, SERPINA5, OR4X2, TSKS, DUSP29, CACNA2D1, FAM184A, RSPH4A, SERPINA3, S100A5, PFKFB4, ABCC8, CNIH2, KIF3A, HK3, SEMA6C, ZNF582, WDR5B, FGF10, LYPD1, AK7, VAV3, ENDOV, ACAN, MXRA8, TTC39A, DIS3, ZAN, C16orf86, CCL4L2, COX6A2, CYP3A4, DUOXA2, IFI44L, ATG9B, TTC24, LDHD, OR1L1, TUBAL3, TDRD1, GPR84, OR4F29, DUSP19, ADAM28, KLHL15, PRR15L, PLEKHH2, GPR62, ATOH8, CALHM1, TAL2, ARHGEF10, DPH6, SYCN, TMEM255A, LAIR1, MYOM3, S100A7, SIGLEC11, OR56A4, MPPED1, ASPHD2, DIO3, TP63, UBA7, RORC, UBR4, EPB41L4A, ARGFX, TRANK1, QRICH2, GIP, ASPSCR1, ZC3H12D, OAS2, PROC, KCNG4, NOM1, OR8K3, FMO5, SLC5A1, ZNF699, CP, FHAD1, KSR2, RUFY3, CHRD, ZDHHC8, ARMCX4, ATMIN, OR52R1, MX2, ANKRD1, GPRC5C, FRAT1, TNFAIP6, DOCK2, OR5J2, IFI6, IL12RB2, LINGO1, TTN, FGF9, SPON2, C9orf152, SHH, LAPTM5, KRTAP1-5, CSN1S1, GPN3, C19orf67, RPS4Y1, EVX2, NRN1, GLB1L3, SHOX, TCL1A, CMPK2, PARP1, CCNG2, RPRML, CELF4, HOXC11, PNRC1, OLFML1, NFATC3, CPNE6, PDZD2, LGALS2, LILRA6, RHOXF1, TMEM253, GPR82, ALX3, FXYD3, TM4SF4, TBC1D10C, MYOG, CYP4B1, KLHL24, SPATA1, ANXA13, TMEM139, KRT23, TUBB4A, IFIT1, IGSF23, SSX7, PLIN5, MUC5B, CC2D2B, GNGT2, CITED1, ABI3BP, OR2M7, CCL19, TCHH, POF1B, MZB1, PLIN4, MOCS1, RASA4B, RASSF8, OR52A1, VSTM5, S1PR3, KLRG1, DNAJA4, ITGAX, OPN1SW, NTSR1, ATP2A1, S100Z, AHSP, NXNL1, RBP5, RNF212, CACNA1I, TNFSF10, ERBB3, PBXIP1, CIB4, IFIT2, CYLC2, TMEM229A, USP17L1, CFAP141, KCNK9, SPARC, FAM163B, TNP1, BMF, TEX13B, CPLX2, GNG2, TRIM3, PMFBP1, FXYD2, FAM3D, VGLL1, PDPK1, IQUB, PLCH2, CD247, ZNF554, PRDM14, GNB5, ELN, GAS1, CLTC, VASH2, OR2T12, CCDC121, CHIA, SLC6A11, IZUMO1R, FBLN7, CCDC148, KIT, YPEL2, RC3H2, BTBD16, MUC21, TVP23A, RASD2, OR2T1, OR6K6, PIK3CD, APOA4, RBM24, OR2C1, TTR, FMOD, MAGEB4, SERPINA4, CNGB3, FAM204A, TMEM235, GAS2, CERCAM, KRT76, NME5, CACNG4, GPD1, SPATA31D3, ACVRL1, YJEFN3, GLYATL2, GRIK3, NKD1, AIF1, ZG16B, THTPA, IGF1, RGS11, GREP1, BEAN1, SPP1, LTA, TP53INP2, AOAH, KLRC1, PLEKHG7, SKIDA1, IGFBPL1, CABP1, CHST10, GPR142, GZMH, USH1C, SPEM1, SLC15A3, ZC3H12B, HECTD2, OR4Q3, LYZL1, FAAH, AARD, IFNLR1, HOPX, FAM221A, MGAT3, SPN, RGS7, REM1, KRTAP4-2, CCDC170, BDH2, AEBP1, ROR2, PRSS27, LRRD1, LZTS1, SEMA5B, PKD1L2, GPX5, GPR15LG, ENKUR, MAPK10, PDE1C, HMGCL, CIMAP3, PCSK9, NRXN2, PLEKHS1, ODF4, HBA2, PGPEP1, MEI1, CCL3, PHOX2B, SLC4A10, TNS1, GAL3ST1, TMT1A, SGCA, DNHD1, SULT1E1, IL12RB1, STOX1, HES7, SH3GL3, SASS6, OR10A5, INPP5D, LDLRAD1, FOXL2, RALYL, CT47A11, LST1, NPHP4, HES1, C3, MYCBPAP, PIEZO2, DMD, S100A8, SOX9, PTPN22, LCN6, AKNAD1, C16orf90, ITGA11, KRT31, DHX57, LPIN1, PENK, CDC14A, DENND2C, XAF1, CD7, ADAM32, SLC35D4, NRDE2, ZNF674, CLCN3, LSMEM2, CIROZ, ITGA2B, TLR1, SHC3, PGLYRP1, C1orf167, PRICKLE3, PHF21B, IFITM1, TCHHL1, PATE2, CCL25, SERPINA6, TGM5, ST3GAL4, KRTAP13-4, SAA4, CCDC183, OR2D3, BCAS1, ARHGEF38, MVB12B, IGDCC3, OR2G2, MDGA2, SEC16B, COX6B2, TNRC6C, DLX3, GSTM5, CD4, NXPH3, ETV7, CD34, MAML3, CDHR5, SALL2, SRCIN1, PTX4, TAF5L, S100A12, MROH8, TRIM31, C1S, ROBO2, GCNT3, TMEM179, CAMP, MAGEB1, ERC2, GABRR3, SNAI3, PTGDR2, RBM44, COL28A1, CLYBL, CFAP74, LAIR2, MAGI2, GRPR, LDB2, NLRP3, DIO1, TNNI1, MYOD1, PALLD, OR4A15, ADRB3, OR2AG1, UBE2E1, SERTM1, PLIN2, ANKRD53, OR4S2, LRRC7, TRIM17, C11orf86, ZCCHC2, HOXB8, N4BP2L1, FPR2, HAS1, AMOT, CPXM1, PCDHGA3, LKAAEAR1, HBB, PPP1R27, TRPM8, XAGE2, ENO4, ZNF23, TAS1R1, MRGPRX4, C2CD4A, ELF3, APOBEC3A, SHC2, MT1G, FAM153A, TNFSF14, CHST13, PIWIL2, CSMD1, CYP26A1, TNFRSF4, CCL20, GATA4, PTGIR, FOLR2, CIDEB, ZNF154, OR8H1, TMEM65, KLK1, UNC5A

Column: pnas.2409447121.sd04.xlsx-Sheet1-Official_name
Genes (715): CCS, POLA2, RAD54B, DNAJA2, COPS8, CCNC, PMS2, CHERP, DDX11, CREB1, GIGYF2, MAP1LC3A, PUM1, HSP90AB1, FOXP1, SPRTN, MARK2, SWSAP1, CUL3, CSNK1A1, NEIL1, FBH1, NACC2, TP53BP1, FANCA, USP1, RHNO1, KANSL2, TRIM37, RFWD3, RMI1, MSH4, RPS23, DNAJC8, DNMT3L, ATG13, PRDX1, CHAF1A, SRCAP, UBE2R2, TONSL, SYCE1, LAMP2, PSMB6, ETS1, CAB39, DHX9, RADX, ATP1A1, ASCC1, SMARCD1, TAF8, HNRNPU, BRIP1, NPHP1, WRN, PIH1D1, APC, ISG20L2, RAD51AP1, OGG1, IRF2BPL, NSD1, DCLRE1B, F2R, DNTTIP1, RBM38, SDCBP, MDM4, CDKN1A, CDKN2B, XRCC3, LAMTOR3, STIP1, ZNF207, ELAVL1, H1-5, PHF10, HIRA, ZNHIT3, THAP7, TRIM33, FKBPL, FAAP20, XRN1, RUNX1, MLH3, RAD1, PUF60, CWC27, TERT, ALKBH5, CDKN2C, THRAP3, DCLRE1A, TPI1, PPIE, FTO, ESCO2, XPA, ZBTB17, USP9X, TADA1, ACTR5, PPP6C, HERC4, CTSH, PPM1G, BMPR2, FBXW11, SMUG1, E2F3, HTATSF1, MSH2, EME1, NEIL2, LEO1, AURKB, FAN1, NBN, CPEB4, CDYL, GATAD2A, CDK12, PAXX, DNM2, LAMTOR2, SRSF11, PSME3, SNRNP40, ATMIN, BARD1, PAXIP1, RNASEH2A, ZFX, AKT1, MLH1, RPRD1B, STAG1, NPLOC4, SNRPA, MRTO4, RNF214, PPIL1, NF2, ATRX, BABAM2, TDP2, MPHOSPH8, KDM5A, MMS22L, GNA12, SUPT7L, RAD9A, DNMT1, KANSL3, ANAPC13, DDB1, BRAF, GPI, ATP6AP1, PCLAF, SOD2, RAD51B, NPEPPS, ATP6V1D, PNKP, CNOT2, RNASEH2C, CKS2, SYNE1, USP19, VTA1, GTF2F1, FBXO44, RAD17, DKC1, PARP2, NTHL1, UVSSA, MEN1, MCM6, UBE2C, NFRKB, TTC28, TAF3, GNAS, CNOT1, PSMC3IP, DBF4, CYREN, POLL, ANAPC15, UFL1, UBE2A, BEND3, SUPT3H, PARP3, PARP1, RPS6KA6, EGFR, PTEN, PCBP1, MSH5, TDG, ITGB1, BRCA2, BRD7, UBE2T, MCM9, CENPC, CCNE1, SENP1, TIPRL, CUL1, CLSPN, PIAS1, DAZAP1, PDS5A, GET3, FANCM, RB1, HDAC7, CDK2, KCTD10, BCL2L1, MYC, TOP1, HELQ, RFC3, SNAP29, XRCC2, BBC3, H1-2, TTC7B, RTEL1, FANCG, SAMD4B, MCM8, FBXO32, NAA50, OLA1, RECQL5, FANCF, CALM3, SGO1, PRPF39, RRM2, UBE2F, MET, ATR, ZWINT, DUT, FBXO11, ERCC3, FHIT, FIGNL1, SFR1, AR, HUS1, UBE2L3, CTNNBL1, BAZ1B, TRAIP, RLIM, ATM, ERCC2, VHL, BRD4, MRE11, BLM, PBRM1, UBE2M, GLMN, NXT1, CETN2, RRAGC, NAA30, PCGF1, CKAP2, WDR83, SETDB1, ACTG1, AURKA, MAEA, RNF111, RET, SUPT20H, EDC3, ZRANB3, BRD9, LATS2, PDCD10, MAD2L2, ZDHHC9, PPIL2, XPC, AHR, MSL1, SRC, AUNIP, ERCC8, SEPHS1, UBE2H, BRMS1, MIB1, CDC25B, DMAP1, RMI2, NASP, DOT1L, PDS5B, CHEK2, VAC14, RPL36, HUWE1, BAP1, PMVK, TDP1, SRR, FAAP100, APTX, ATAD5, DCPS, SLC31A1, FANCE, SHPRH, BRD1, MGMT, ABL1, PPP1CC, SRSF12, RTF2, USP7, METTL14, ZFYVE19, DYNC1LI2, POLB, NHEJ1, RIF1, DONSON, MDC1, PAN2, FOXN3, DHX35, CDC37, NEIL3, ASF1A, ASCC3, CAPZB, THOC1, FOXM1, CBFB, NUP188, PPM1F, CDH3, NRAS, NAT10, PPP4C, CEBPB, TSC1, HEMK2, KIF4A, WDR20, RPA1, POLK, HAUS3, LRWD1, LIG3, MAPK1, RPL28, UBE2G1, RNF8, CDC25A, POLI, KPNA2, BOD1L1, CHTF18, SHLD2, UFSP2, ARNT, HAUS5, DDX42, RAD51D, GID8, WHR1, ACTR1A, PALB2, HSF1, CCAR1, ARID2, TRAF2, REV1, LCMT1, SRSF6, TEN1, NAE1, ZNF451, FKBP8, RBBP8, SIN3B, CUL4A, TTC22, TIPIN, CDCA5, UBA5, LMNA, RAD51, IKBKB, HLTF, WDR26, POLH, PPP2R2A, CUL5, APEX1, MED12, TRIP12, SAMHD1, FZR1, KIF18A, ENC1, SMG7, CHEK1, SLBP, HSPA4, POLE3, MCPH1, KDM1A, CCDC15, LIG1, AXIN1, KRAS, LIG4, UFM1, SMARCB1, SQSTM1, LRRK2, RPRD2, PPP1CA, CIRBP, MAU2, EPC1, CHTF8, UBE2B, UBOX5, STAG2, WDR48, UBE2S, DOHH, KLF6, AMBRA1, AIP, FLCN, CDC6, CAPZA1, DSCC1, UBE3A, TET3, ERCC5, SLFN11, BRCC3, CNOT3, ZNHIT1, GATAD1, CDKN2A, MTA2, CENPO, CBX1, CDK4, MDM2, DCLRE1C, METAP2, CORO1C, LIN37, CCND1, WT1, CSNK2A2, REV3L, CAST, CELF1, GRB2, CCDC6, PKMYT1, CAND1, MND1, RNF168, CLK3, STOML2, SPOP, RRM1, SF3A2, SOX9, EAPP, WDHD1, TOPBP1, RCL1, NF1, PATL1, FBXW7, NAA25, TET1, RRAGA, ORC6, RB1CC1, GTF2H5, BABAM1, SART1, GOT1, GORASP1, TRIM28, DCP2, CNOT10, NONO, DNMT3A, TAOK1, ETAA1, ARPC4, CPSF4, WNK1, FEN1, TRAF3, ROCK2, HNRNPLL, POLN, MUS81, DHX36, EXO1, TSC2, GTF2H1, DYRK1A, NEK2, CERS2, S1PR1, HRAS, BCAP31, XRCC1, APEX2, TGFBR2, RNF113A, RAD18, ARIH2, ELL, ESCO1, FANCB, FANCL, SLX4, CYLD, ESR1, USP37, RAD23A, YWHAE, GPATCH1, TRIM35, GABPB1, ANAPC2, MED1, ATXN7L3, EP300, ARID4B, RNF25, POLQ, HMCES, TADA2B, OTUB1, PRIMPOL, CCNF, TICRR, GTF2H4, TIAL1, ABCC1, NAP1L4, MAP2K7, POLM, KDM8, RNASEH2B, CDK6, THOC6, MSH6, RUNX3, ABRAXAS1, BMPR1A, ACTB, LAMTOR5, PMS1, NSMF, KIT, ANKRD17, SKA1, SNRPB2, APLF, SHLD1, HMGCR, SUZ12, CABIN1, PPP2CA, METTL3, COPS4, SMARCAL1, MAP4K4, RAD54L, UNG, UBA3, DCUN1D5, VCPIP1, RAD23B, PTBP1, CXXC1, RECQL, XRCC4, TP53, GEN1, ERCC6L2, RNF146, ERCC4, FXR1, POLE, PAGR1, TFDP1, DIS3, CDK10, TAF13, NFKBIA, RAD50, UFC1, SMARCA4, NUB1, POLD1, BCL3, FANCC, MYBL1, RBM10, RNF4, KMT2D, HROB, GMFB, KEAP1, CLASP2, EIF4E2, DAPK3, ULK2, LMNB1, ALKBH3, MED16, XRCC5, FANCD2, SP3, PRIM1, SIRT6, POLE4, MAPK14, ARIH1, ERCC1, VPS37A, DDX5, USP14, H2AX, TAOK2, CUL4B, SKA2, CDC25C, ATP6V0C, TAF11, FAAP24, UBR5, BRAP, PPP1R8, TLK2, YPEL5, PHIP, PFN1, PIK3CA, FANCI, UIMC1, JMJD6, CDKN1B, ELOF1, ENY2, TET2, GATA6, WEE1, SNAI2, ASH2L, HSPA8, ORC2, XRCC6, ZSWIM7, ITGB1BP1, H2AZ1, PIP5K1A, ERCC6, DNMT3B, UBR4, ATRIP, RAD51C, SETD2, CCNB1, RAD52, SCNM1, RPA2, RBPJ, SMAD4, NAA35, JAK2, RHOA, EREG, PABIR1, MMS19, OTUD5, MNAT1, BRCA1, AHCYL1, DDRGK1, TRA2B, NCOA4, PITPNM1

Column: pnas.2409447121.sd04.xlsx-Sheet1-Unnamed_2
Genes (720): DSCC1, POLB, CHTF18, PCGF1, NAT10, PIP5K1A, MET, PPP4C, TRIP12, SLFN11, FZR1, PBRM1, ZFYVE19, ITGB1BP1, ATR, MRE11, APLF, RECQL, BRCC3, MEN1, BRD7, ZRANB3, H2AZ1, CCNB1, CCDC6, RAD23B, DCLRE1B, CDCA5, NEIL3, TRIM33, STAG2, KPNA2, ATMIN, FXR1, DNMT3A, CDKN1A, HNRNPU, DNTTIP1, FHIT, GET3, HEMK2, DDX42, NAA35, YPEL5, RRM2, CPSF4, PHIP, CDC6, NFRKB, PPM1G, TAF8, CNOT10, NHEJ1, PSMB6, BRD9, CIRBP, SRC, SWSAP1, IRF2BPL, NAE1, PMS2, ZNF207, ARID2, DMAP1, GLMN, EAPP, ANAPC15, WNK1, ERCC6L2, PALB2, TOPBP1, TRAIP, RAD51D, RRAGC, SMG7, RAD52, FANCC, FAN1, SLC31A1, BBC3, UBE2B, CUL3, DUT, RNF146, BOD1L1, S1PR1, PPIL1, ABRAXAS1, BRAP, AKT1, TRAF2, CLSPN, CREB1, UBR4, POLD1, RNASEH2A, ACTR1A, VAC14, AMBRA1, BMPR1A, THOC6, CLK3, CXXC1, SIRT6, SHLD2, MSH6, ZNHIT1, TRIM28, ALKBH3, ATP6AP1, YAP1, MED16, SUZ12, RECQL5, RPRD1B, HAUS3, FBH1, GATAD2A, POLA2, FANCE, ELOF1, GTF2H5, TP53, GPI, NTHL1, CTSH, DONSON, PMS1, POLE4, TTC22, KDM8, TADA1, FBXW7, RPS6KA6, SHLD1, CDH3, CWC27, UBE2S, MSH2, SGO1, PFN1, BABAM2, CSNK1A1, SFR1, ESCO1, CALM3, GABPB1, CBX1, HUWE1, ATP6V1D, CDC25A, SETDB1, LEO1, HNRNPLL, MAP4K4, SNAP29, ASCC1, RAD51C, MSL1, FAAP20, UBE2M, TET2, SPRTN, FOXN3, SNRPB2, BRMS1, KANSL2, RNF113A, PAN2, METAP2, ANAPC2, MGMT, NEIL2, CDKN2A, RAD51AP1, HMGCR, DNMT3B, AURKA, FAAP24, TONSL, ITGB1, TLK2, WEE1, PARP3, MIB1, SEM1, SKA2, HDAC7, RAD54B, ZWINT, POLI, RB1CC1, THOC1, LRRK2, MND1, SRSF12, RTF2, BRD1, JAK2, PPP1CA, DCP2, DCUN1D5, SMUG1, CHEK2, EXO1, GTF2H4, PAGR1, RPL28, HSPA4, NUB1, UBE2T, SMARCA4, CAPZB, MAP1LC3A, PABIR1, BRCA2, WDR48, DKC1, PUM1, CCNE1, RNF4, ACTG1, CDK4, CUL5, CDKN1B, NF1, F2R, ESCO2, MDM2, PDCD10, XRCC2, ALKBH5, USP7, CDC25B, CCNC, SIN3B, EME1, KEAP1, CLASP2, RPA2, SHPRH, HSF1, WDHD1, CNOT3, FBXO44, KIT, STIP1, DHX9, USP9X, PPP2R2A, DCPS, GATA6, ATM, POLL, PPP6C, CCND1, ASH2L, PIK3CA, FBXO32, UBE2H, CDC25C, LIN37, USP37, XPA, PNKP, DOHH, CCAR1, THAP7, HMCES, MPHOSPH8, FANCB, NCOA4, UFC1, DDB1, APEX1, CDYL, NAA30, ARPC4, PSMC3IP, METTL14, TAOK1, SRR, GRB2, GTF2F1, COPS4, RTEL1, BCL3, UBR5, PPP1R8, NACC2, HRAS, NONO, HLTF, NEK2, SKA1, SCNM1, PITPNM1, FANCD2, ERCC8, CEBPB, CUL4B, CELF1, SP3, KANSL3, DNAJC8, SMARCB1, CSNK2A2, CDC37, RPRD2, CHERP, RAD50, TERT, NAP1L4, RLIM, USP14, CETN2, JMJD6, LIG4, ACTR5, RHOA, LIG3, PPIL2, SLBP, TADA2B, PIEZO2, CORO1C, RFWD3, TIAL1, CDK12, POLQ, METTL3, CDK2, FBXW11, CENPC, ETS1, PARP2, GOT1, PRIM1, HSPA8, RIF1, TIPRL, LATS2, MED12, TPI1, ZNF451, CAB39, RNF168, KRAS, NEIL1, MSH4, TTC28, MAP2K7, ZSWIM7, PIAS1, NUP188, FOXM1, IKBKB, UVSSA, UBE3A, EGFR, BLM, APTX, FANCL, ZDHHC9, FAAP100, TOP1, ABCC1, ARIH1, OTUB1, MYC, WRN, DIS3, XRCC3, DYNC1LI2, RUNX1, STAG1, FEN1, ORC6, RMI1, TICRR, DCLRE1A, RNASEH2B, USP19, PARP1, SAMD4B, LMNA, CPEB4, MNAT1, RNASEH2C, SNRPA, LAMTOR3, PIH1D1, NRAS, UFM1, RNF214, XPC, POLM, RPL36, OGG1, TAOK2, TAF13, DDX11, ANKRD17, SNRNP40, SUPT7L, HUS1, TAF11, SF3A2, USP1, PCLAF, LAMTOR5, NF2, ZNHIT3, SMAD4, WDR20, LAMP2, ANAPC13, H2AX, ACTB, GNAS, SOX9, AIP, AHR, MCPH1, MAD2L2, HAUS5, AURKB, CENPO, MTA2, SENP1, POLE, BRIP1, DDRGK1, RAD23A, UFSP2, LIG1, BCL2L1, BEND3, MAPK14, ARNT, TAF3, MSH5, NXT1, REV1, SART1, SYNE1, RAD18, ASCC3, AHCYL1, RNF8, DCLRE1C, APEX2, OLA1, POLH, WDR26, HERC4, KDM5A, BMPR2, GNA12, CHEK1, WDR83, ETAA1, ATXN7L3, EPC1, TRIM35, UBOX5, SDCBP, DBF4, XRN1, AUNIP, RPS23, CUL4A, RET, UBA3, PTBP1, FIGNL1, FOXP1, FLCN, FTO, TRAF3, CHTF8, VHL, SAMHD1, POLN, MARK2, LAMTOR2, MRTO4, ERCC1, SETD2, UBE2C, CTNNBL1, BRAF, SUPT3H, CAND1, MAEA, NSD1, RUNX3, KDM1A, UBE2G1, MYBL1, ERCC3, CYLD, UBE2F, DHX36, DAPK3, ERCC6, RAD17, LRWD1, TEN1, CENPX, SUPT20H, XRCC5, NAA25, GIGYF2, KIF4A, PATL1, MLH3, CAPZA1, ISG20L2, ATRX, CAST, CERS2, ERCC4, SMARCAL1, TSC1, FKBPL, TDP1, MLH1, PCBP1, BRD4, RPA1, CDKN2B, E2F3, RB1, MMS19, AR, RCL1, PDS5A, BARD1, BRCA1, UBE2A, ELL, TET1, EDC3, VTA1, RBPJ, DHX35, ERCC5, BABAM1, ATG13, MMS22L, CNOT2, NPHP1, PRIMPOL, ORC2, CKAP2, TRIM37, RAD51B, MDM4, PAXIP1, ATAD5, SYCE1, WT1, TDP2, KMT2D, PKMYT1, THRAP3, ARIH2, TRA2B, FANCM, PPP1CC, RAD9A, CYREN, MCM6, PRDX1, DNM2, HROB, CUL1, BCAP31, CDKN2C, TIPIN, ELAVL1, POLK, APC, DNMT1, DAZAP1, HSP90AB1, PPM1F, PHF10, PSME3, SRSF11, COPS8, KLF6, RHNO1, SLX4, CHAF1A, FANCF, CABIN1, YWHAE, SPOP, POLE3, UNG, OTUD5, ATP1A1, SRSF6, NPLOC4, RBM10, RAD1, GEN1, XRCC1, CKS2, KIF18A, SQSTM1, SMARCD1, RRM1, MAPK1, ARID4B, RAD51, PTEN, MDC1, FANCG, TET3, GTF2H1, ZBTB17, RADX, SRCAP, LMNB1, UIMC1, RRAGA, KCTD10, DNAJA2, VPS37A, HELQ, FANCA, CCNF, RNF111, HTATSF1, FBXO11, UBE2R2, RMI2, NASP, AXIN1, TSC2, MCM8, XRCC6, UBA5, PUF60, NFKBIA, EREG, SNAI2, RBM38, RNF25, GMFB, CCDC15, ROCK2, STOML2, GID8, RAD54L, NPEPPS, SEPHS1, MED1, UFL1, WHR1, CDK10, BAP1, CBFB, REV3L, TTC7B, CDK6, FKBP8, UBE2L3, SOD2, MCM9, FANCI, LCMT1, NAA50, DYRK1A, H1-2, TP53BP1, RBBP8, PPP2CA, PAXX, TGFBR2, CNOT1, GORASP1, TFDP1, PDS5B, HIRA, PPIE, RFC3, GPATCH1, NBN, ABL1, TDG, PIEZO1, CCS, BAZ1B, DNMT3L, MAU2, DDX5, ATRIP, XRCC4, PMVK, ENC1, ENY2, NSMF, PRPF39, VCPIP1, ASF1A, H1-5, ZFX, ATP6V0C, GATAD1, DOT1L, ERCC2, EP300, EIF4E2, ULK2, MUS81, ESR1
